Paper: PMC12756035
Source: Rummagene, which extracts columns of genes from supplementary tables. Genes are given as human symbols even where the study used another organism, and not in the table's order.

Column: mmc1.docx-1-Target_protein
Genes (15): ATR BRCA1 CDC25A CDK1 CDK7 DDIT3 ERCC1 MDM2 MGMT MSH2 OPTN PLK1 PPM1D PRKDC TCEAL1
